Paper: PMC10602042
Gene lists read by software from the paper's tables and supplementary files (Rummagene). Names were converted to human gene symbols, whatever the organism studied; row order is not kept.

Column: media-1.xlsx-selected-resistant-depleted-int-Unnamed_3
Caption: model. Figure 3A displays the 134 RDIs (out of 299 total inferred RDIs, see **Supp. Table 1**)
Genes (59): ALCAM, CCL11, CCL13, CCL17, CCL2, CCL20, CCL21, CCL22, CCL24, CCL25, CCL26, CCL27, CCL3, CCL4, CCL5, CCL7, CD48, CD86, CX3CL1, CXCL1, CXCL10, CXCL11, CXCL12, CXCL13, CXCL16, CXCL2, CXCL5, CXCL6, CXCL9, F11R, FASLG, HLA-C, HLA-F, HLA-G, ICAM2, ICAM3, ICOSLG, IFNB1, IL10, IL13, IL34, IL6, JAM3, LGALS9, MICA, MICB, MIF, PDCD1LG2, SELPLG, SIGLEC1, TGFB1, TGFB2, TGFB3, TNFSF10, TNFSF11, TNFSF13, TNFSF9, VCAM1, XCL1

Column: media-1.xlsx-selected-resistant-depleted-int-Unnamed_4
Caption: model. Figure 3A displays the 134 RDIs (out of 299 total inferred RDIs, see **Supp. Table 1**)
Genes (41): CCR1, CCR2, CCR3, CCR4, CCR5, CCR6, CCR7, CCR9, CD2, CD244, CD28, CD6, CD74, CSF1R, CX3CR1, CXCR2, CXCR3, CXCR4, CXCR5, CXCR6, F11R, FAS, HAVCR2, IL13RA1, IL13RA2, JAM3, KIR2DL4, KIR2DS4, KIR3DL2, KLRK1, PDCD1, SELP, SPN, TNFRSF10A, TNFRSF10C, TNFRSF10D, TNFRSF11A, TNFRSF13B, TNFRSF17, TNFRSF9, XCR1
